Gene lists read by software from the paper's tables and supplementary files (Rummagene). Names were converted to human gene symbols, whatever the organism studied; row order is not kept.

Genes (16): SLITRK4 SDC2 PDE8B PTH2R GHSR RUNX1T1 NLGN4X SLITRK5 TIAM1 DUSP9 PAQR9 PRKG2 MMP9 KL TNFSF11 COL4A1
Column: 41598_2024_60351_MOESM1_ESM.pdf-0-Unnamed_0; 41598_2024_60351_MOESM1_ESM.pdf-1-Symbols

Paper: PMC11231291
